Paper: PMC9731391
Source: Rummagene, which extracts columns of genes from supplementary tables. Genes are given as human symbols even where the study used another organism, and not in the table's order.

Column: CTM2-12-e1115-s004.xlsx-Gene_list_for_ECM-FBN2
Caption: and uncovered several ECM‐related genes as significantly over‐expressed in lesion samples (Figure S3C,D, Table **S2**)  Table S2  Click here for additional data file
Genes (419): GPC4 PF4 FREM1 VWA1 LAD1 PODN HSPG2 PCOLCE LAMB4 FMOD ADAMTS4 LRRC15 TINAGL1 AMBP HMCN2 COL6A2 LAMB3 F9 SRPX2 CHADL GPC3 KRT1 COL28A1 COL4A3 ADAMTS1 IFNA2 ZP1 SDC3 DAG1 EFEMP2 APOH EYS LTBP4 PDGFB ANXA6 COL24A1 MFAP2 HAPLN1 VWA2 FBN3 COL4A4 ITIH1 COL5A2 C17orf58 COL21A1 COL8A2 TMEFF2 LAMA3 LMAN1 PRG2 ACAN GPC6 SHH AMELX ITGB4 CPA3 NTN4 MATN3 HRG COL4A1 NID1 TINAG CTSC ADAMTS8 ANGPT4 IMPG1 LAMA5 AGRN FN1 PLG ANXA1 GPC2 FGB DLG1 ADAMTS2 MATN2 SERPINB12 MMRN2 ELANE GH1 CDH2 MGP THBS3 DEFA1 COL14A1 TGM2 LTBP3 OGN COL4A2 CBLN1 LGALS9 MATN1 BMP7 EFEMP1 THBS1 LAMA1 COL19A1 COL9A3 CCDC80 AEBP1 HPX FGL2 LGALS1 PTN LAMA2 THBS4 MYOC KNG1 RARRES2 FBLN1 SERPINB8 ADAM11 IMPG2 CTSH ANGPTL5 VWF COL9A1 NDP CSTB LGALS4 FGF9 ADAMTS5 FLG SOD3 EMILIN1 LEFTY2 ASPN EGFL6 MFAP5 APCS C1QC RTBDN SPP2 MMP8 ANXA2 VTN CTSL ANXA8 THBS2 SMOC1 SEMA7A PZP GPC5 LGALS3BP LAMC3 FREM3 S100A4 MMP9 EGFLAM COL27A1 CTSB WNT2B MATN4 P3H2 NTNG1 ANXA4 MBL2 AMELY SOST A1BG MMRN1 SERPINH1 HNRNPM ANGPTL7 DCN LAMC1 COL13A1 ATRN PRG3 COL3A1 VIT POSTN PXDN VWC2 COL17A1 S100A6 SERPING1 TPSB2 ZP2 CLU SSC5D APLP1 S100A10 CDH13 ORM2 DST APOA4 AGT TGFB2 ADAMTS10 CSPG4 SPARC SMOC2 HMCN1 MUC2 F13A1 SLPI LTBP1 SERPINE2 AZGP1 NID2 MXRA7 COLQ MMP28 APOE ANGPTL3 TNXB AHSG INHBE TNN WNT2 COL11A2 F12 TECTA MXRA5 PKM HSP90B1 TPSAB1 TGFB3 TIMP3 CTSS TNC FBN1 FRAS1 ITIH5 COL25A1 PLOD3 COL9A2 L1CAM ABI3BP SRPX SERPINE1 COL1A2 ENTPD2 FGG SNORC MMP2 LAMB2 COCH CXCL12 BCAM OTOL1 COL4A5 ANG AMTN WNT8A GDF10 SFRP1 NTN3 COL20A1 RBP3 SERPINF1 COL4A6 ADAM19 CASK CILP COL23A1 BGN C1QA FCN3 ANGPTL4 WNT5A APOA1 F2 LMAN1L ADAMTS20 SBSPON COL26A1 CRELD1 ADAMTS15 ANGPTL6 LAMC2 CALR CTHRC1 CTSD SCARA3 ICAM1 FCN2 NTN1 ACHE TNR SDC2 KAZALD1 SERPINB6 HRNR FGA COL7A1 WNT5B S100A7 SERPINB9 COL5A3 ANXA11 ADAMTSL4 OMD COL12A1 MST1 CTSF SPON1 TMEFF1 CTSG LAMA4 CBLN4 COL15A1 CLC GREM1 ADAMTS3 CD151 C1QB LTBP2 ITIH2 TGFBI FBLN2 F7 CCN3 PRSS1 RELL2 SERPINB1 FREM2 ANGPTL2 COL10A1 ORM1 PRG4 FIBCD1 IGFBP7 ADIPOQ ANGPTL1 TGFB1I1 ZP3 ADAMDEC1 ANGPT1 COL1A1 SERPINA3 COL6A3 COMP FGFR2 A2M ADAMTS9 CLEC3B MEGF9 LAMB1 ERBIN GPC1 THSD4 PLSCR1 SERPINF2 ANGPT2 P3H1 LGALS3 SERPINC1 TGFB1 LOXL2 NTN5 MMP23B ATRNL1 PRELP COL6A1 ANXA7 F3 USH2A SULF1 CDON SERPINA5 LOXL1 APOC3 TIMP2 ELN MDK NCAM1 COL8A1 COL6A5 PSAP SFRP2 COL6A6 SPARCL1 S100A9 SERPINA1 ECM1 CFP DPT FBLN5 EMILIN3 EDIL3 COL16A1 NPPA TIMP1 S100A8 COL11A1 HDGF TGM4 HTRA1 FGF10 MUC17 IL7 ITIH4 LUM FGL1 FGFBP3 CCN2 COL5A1 MFAP4 NTNG2 CTSZ NPNT VCAN FCN1 MFGE8 CCN1 COL18A1 GDF15 CMA1 COL2A1 PRTN3 SEMA3B ANXA5 PCSK6 EGFL7 CLEC14A EMILIN2 ZG16
